Paper: PMC10888078
Source: Rummagene, which extracts columns of genes from supplementary tables. Genes are given as human symbols even where the study used another organism, and not in the table's order.

Column: genes-15-00244.nxml-Table_1-Gene
Genes (8): MICB, RRM2, MYO10, ADK, ST3GAL5, CSRP2, TGFB2, SAMD11

Column: genes-15-00244.nxml-Table_2-Gene_miRNA
Genes (9): NRXN3, CNKSR3, POPDC1, AHCYL2, PRKX, PLA2G4A, ARHGAP11A, TGFB2, MICA
